Paper: PMC11786221
Gene lists read by software from the paper's tables and supplementary files (Rummagene). Names were converted to human gene symbols, whatever the organism studied; row order is not kept.

Column: vdae233_suppl_supplementary_tables.docx-0-Antibody
Genes (10): ALB AOC1 CDK1 LOXL2 LOXL3 MOXD1 MT-CO2 STEAP3 XAF1 XIAP

Column: vdae233_suppl_supplementary_tables.docx-2-Gene_Variable
Genes (19): ALB AOC1 AQP1 CDK1 HEPHL1 IL1A LCAT LOX LOXL2 LOXL3 MOXD1 MT-CO2 MT1G MT1M MT1X SNCG STEAP3 XAF1 XIAP

Column: vdae233_suppl_supplementary_tables.docx-6-Genes
Genes (5): LCAT LOXL3 MOXD1 STEAP3 XIAP

Column: vdae233_suppl_supplementary_tables.docx-7-Genes
Genes (7): AOC1 CDK1 LCAT MOXD1 MT1G STEAP3 XIAP

Column: vdae233_suppl_supplementary_tables.docx-8-Genes
Genes (12): AOC1 CDK1 HEPHL1 IL1A LCAT LOXL2 LOXL3 MOXD1 MT1G SNCG STEAP3 XIAP
